Paper: PMC11056546 (part 2 of 4)
Source: Rummagene, which extracts columns of genes from supplementary tables. Genes are given as human symbols even where the study used another organism, and not in the table's order.

Column: Table_1.xlsx-Supplementary_S1-Unnamed_3
Genes (1181): ORM2, INTS2, KIFAP3, FSD1L, OR2AG1, ZNF248, PSG1, PP2D1, ZNF737, WASHC5, UVRAG, RELCH, LRCH3, TBCK, OR10A7, NSMCE3, CASP8AP2, ZNF708, CMPK1, CTC1, LTN1, OR51B4, AGAP9, PDE6C, MBD3L1, PSMA7, RIMBP3C, SLC23A3, KRT26, ZNF337, CST9, B3GNT9, ANGPTL1, GKN1, STK16, DNAJC24, FAM199X, PSIP1, MAD2L1, H4C3, CPSF6, NFATC3, DEFB114, WDR72, EXOSC3, FAM120C, CLNS1A, ENKUR, GOLPH3L, OR2B6, APOBEC1, NAA16, CLK4, TRIM36, BSPH1, ICAM3, OR5AR1, ADAM20, GDPD3, CNTNAP4, LUC7L2, NSD1, NCBP3, BLOC1S1, RAB44, VPS52, SMARCAL1, GXYLT1, ZBTB1, GRB7, WARS2, KANSL2, QRFPR, ZNF836, CHAMP1, RCCD1, LRCH1, METAP1D, DMTF1, CPED1, USP11, ZNF287, ZNF250, LETMD1, KRIT1, ZNF213, RFX7, KRT28, HRAS, ZNF721, AADACL2, MKLN1, SCRN2, NOXRED1, PSMA8, SLC7A13, HMGB2, CTNNA2, RXFP2, SETD1A, FGF5, DMXL1, DNAAF6, ZNF14, CNMD, PIGV, FUT1, MPV17, ZNF138, C21orf91, PEAR1, OR8B8, ATP6V0E1, ZCCHC4, ZNF717, GTF3A, ALMS1, ZNF100, SNX22, ZNF652, ABHD17A, TKFC, DDX53, ZNF84, DENND4C, ARID1B, CIRSR, ZBTB26, OXCT2, KRT8, OMG, ZNF706, UBXN7, C6orf118, OR4M2, CARTPT, ANKMY1, PRICKLE1, DOK5, ERLEC1, ZNF585B, ZC2HC1A, CKS1B, BSDC1, ATOSA, TRIOBP, POGZ, CLHC1, CCL26, SANBR, ICAM2, RRN3, SLC38A11, AGAP6, ZNF471, CFAP206, DYDC2, ZNF805, WDR53, C16orf78, WDPCP, SNRPG, CLCA4, TTC9B, BICRAL, DDX25, NKTR, PCDHB12, ZNHIT3, FUT9, MVD, STARD9, CLCA2, DNER, ASCL2, NHLRC3, PSG2, FZD1, ZBTB45, PRSS48, SLF2, SETDB2, HOXB5, PCDHB11, ZNF235, KCNA4, UBTD1, NOG, PPP1R16B, EZH1, PNLDC1, KRTAP15-1, WASHC2C, ZC3H13, RSRP1, IQCK, SLC25A45, WNT5B, DEFB126, LRIT1, GSTT4, MRGPRX2, SLC5A12, QSER1, ACOT6, FBXO43, ZNF785, SLC27A5, GDAP2, CAMK2G, EXOC5, QRICH2, NSG1, ZNF518A, METTL14, ZMYM4, BBOF1, DNM3, IAPP, TMPRSS3, CENPP, CFHR4, FZR1, ZNF738, SYF2, PIK3CA, FAM204A, FRG2B, RBM27, ATN1, CLRN3, NYNRIN, TEDDM1, TRIML1, CLXN, VIPAS39, LEO1, CGNL1, FIGNL1, TRMT11, SUMF1, ZNF445, LRIG3, L3MBTL1, ADNP2, SMIM7, ATF6B, SNX1, ZNF773, OR1C1, AADAT, CPSF2, GABRR2, ADGRF1, NRL, ZNF92, IFT140, SPOCK3, OR51F1, ORC1, MRI1, SNX29, IVNS1ABP, ZNF596, MBTD1, RFX5, RAD52, EFHC1, RRM1, MACIR, MED12, ZCCHC14, FGD5, GRIA3, UNC50, SPTA1, BRD7, MPPE1, MIA3, SLCO1A2, BEX1, GPALPP1, CBFA2T2, ZMAT5, CDH6, GLOD4, TTC12, TGIF2LY, VIRMA, ADAM2, PCDHB6, ZNF763, R3HDM1, RPGRIP1, SZT2, TP53INP1, ITPKA, RFXAP, DDX42, OR4K17, CPLANE1, OR6C75, SLX4IP, PHYKPL, ZNF816, ATP2C1, TEX26, HS2ST1, DHFR2, TUG1, GARIN6, SERPINI2, MSX1, ZNF7, HNRNPA1L2, ZNF225, PHLPP1, DGKE, RBMY1A1, CRIPTO3, AGBL5, WDR64, OARD1, ZNF230, SNRNP200, PCDHB4, XAB2, IKZF2, GYPB, HSPBP1, STXBP5, RHD, CCL11, GALNT11, SERPINI1, GSTA5, ATXN1, IFNA2, NAV1, SOCS2, TERB1, PMCH, HHAT, TCAF1, GMPR2, USP4, ZNF654, CXCL6, POFUT3, TTC8, KERA, UACA, GFPT1, FBXW10B, FN3KRP, DCAF16, OR51A7, HOXC8, SPINK2, TIMM10B, VWC2L, CCDC142, ERMARD, SSBP4, ASB3, GPR162, PAX6, MED13, DUSP16, ISOC2, ZNF780A, RFC1, RPTOR, SMYD3, CAPN15, SPPL3, FCRL5, SLC26A4, H2AC6, CR2, CDKN1B, HDAC9, CIAO1, RBM45, RBM5, KCTD2, MFSD8, MBNL2, ERC1, SPIN4, ZNF580, OR5B2, PRDM2, CYB5B, PAGE2, ZFYVE26, MRNIP, SAMD1, KIR2DS5, TMC3, HEPH, MTMR3, FSHB, GRIP1, SLC25A16, OR5D3, BAZ2A, PRPF6, ARHGEF39, EIF3C, RBM4B, OR4C45, ARHGEF25, FMR1, GPX2, FRMPD2, ARHGEF10, CENATAC, FOXP1, CIB4, TNKS, LCOR, PTH, MICALL1, ORAI1, DMRT3, HP1BP3, BORCS5, TTC21A, CDH9, ZNF671, BCL2L12, REG4, WDR5B, HTT, GLMN, PAN2, OR51G2, ZKSCAN4, CHMP5, CCDC30, LRRC37B, DDX59, TMEM219, KRTAP19-6, MAPK8, FAM149B1, OR10G8, SNUPN, CETN3, RING1, TCEA2, GRM7, RWDD2A, TAMM41, MAGI3, GTF3C3, CKAP2, BICRA, HBZ, YTHDC1, PATZ1, ATRN, RANBP17, TMEM47, FBXL2, FAM47E, KRTAP19-4, POTEF, CYP4F22, CUL9, GNB5, CRISP1, CCDC112, CYP4A22, DIP2B, DEFB135, OR51L1, VEZT, USP48, REST, PAMR1, ZNF18, ZSWIM2, ENGASE, N4BP1, TDRD12, CLK2, TRMT44, ARHGAP42, RCBTB2, CASKIN1, SLC35E3, S100PBP, ZNF273, CRYZL1, GABRR3, TRIM66, ZNF470, AFP, ZNF776, VMA22, NEK3, POLK, ZFP37, ZNF577, ZNF804B, BBS10, MDM4, ARMCX4, SDR16C5, ATP5MGL, SLC25A53, RHOXF1, NUP214, DALRD3, GTF2H3, SNRNP70, GEMIN8, RNF44, PPIP5K1, SLC35E4, KCNAB3, LYG2, ANTXR2, NOP10, USP26, ZSCAN26, ZNF627, OR5D13, PJA1, FGD4, VPS13C, SHC2, THUMPD1, FRAT2, NLRP7, STX16, U2SURP, ARHGAP19, TUBA4B, CPS1, TRAPPC3L, ZBTB37, RNASE11, FBXO4, GCLC, CES5A, NIN, ADGRL3, SLC25A48, RMDN2, DNAH6, TOP3B, RNF181, LRRC8E, GRM8, HSD17B13, IL12A, MTX3, GML, CAMLG, MYH3, MSH3, DYNLRB2, CCNT1, OR2AJ1, VSTM4, ZNF274, HS6ST2, FEZ2, LAMC1, CFAP410, GPATCH1, LGTN, TAS1R1, TAS2R39, TCEANC2, GPATCH8, TLK2, STX17, LTA4H, ACOT7, ZNF490, ZNF451, PROZ, STK32C, ZNF346, TSR2, TBCEL, SRSF5, RNASE10, TAOK1, POLI, BCL2L14, MEF2C, ACSF3, LRRC1, C9, PLA2G6, PUS10, IK, SPIN1, IMPG2, PTPRD, NTF3, LRWD1, PCYOX1L, ZFP1, ZNF782, OR5T3, SMYD4, CRNKL1, TTC28, HEATR5B, RABGAP1, ARGLU1, GTPBP6, DNAJC13, GABRE, MBOAT1, PDE1A, AHDC1, FKTN, OR52N4, DEUP1, RNASE3, NMU, SPESP1, SNAP23, XPO7, ZNF85, KCNIP3, HOXB7, HEMK1, RGMA, ZNF770, CEP104, HOXB6, AKAP11, ING4, DZANK1, AGAP4, SIGLEC12, HERC5, ZNF264, CFAP69, POM121L2, ZKSCAN7, PIERCE1, ZC3H7A, WIZ, C2CD5, PSMG4, CCDC125, PLAAT2, ANKIB1, TMPRSS11A, INTU, PRMT9, MAGED1, TPR, SELENOO, MAGEC2, ZKSCAN1, ZNF223, KLHL14, CDK19, OGA, COG7, TMEM50B, EAPP, PAQR4, F3, HERC4, OR10AG1, SENP7, CDC37, DHRS1, TMEM225, TRAPPC6B, S100G, NPAT, BRF1, UBR1, CHRDL2, EHMT2, ATM, KIAA1191, VAMP1, SYNRG, BDH2, CDH18, DKK4, CLK1, IFT80, OR8H3, TMEM237, MKS1, PPP1R1A, KMT2C, PRR32, PSPC1, CTDNEP1, PIGL, DMC1, ARL15, GJA5, TAS2R5, OR1L6, ZNF561, RRAGB, FAM13C, ZZZ3, SLC25A35, MAGI2, ZNF576, MSH4, BARD1, FGG, INPP4B, ASTE1, KCNJ14, LIN54, C9orf72, SCN11A, BCL2L11, TCTA, ELP2, GRIK5, COG3, PPWD1, GOLGA8B, EDDM3B, ERCC8, SLC6A14, DEFB116, TTLL9, NEDD1, MSX2, ZNF599, HPS5, GALC, HYI, TRRAP, RPS14, TTC5, ARID4A, TRIAP1, ZNF791, PPL, OR2B3, KMT2A, ANAPC4, UVSSA, TTC32, BBS5, RLF, CRYGS, GCFC2, TMED6, NTF4, DEPDC1, TRIM52, ZC3H4, SPATS1, PHIP, PLPP6, PAAF1, POLE, ZNF441, ADAM21, ENTPD5, RBMS2, ORMDL3, CHMP4A, PARN, UNG, FRG1, ZNF500, TMEM259, MGA, HAUS4, AKAP4, OR52I1, MLST8, SIRT7, ZNF354B, ERLIN2, ZFP62, AGAP5, DNAAF9, SH2B2, MAP3K19, RBMY1B, EPC1, GNG5, TUBB8, JAM3, COPS7B, LIPM, CEP120, GBA3, CNPY1, PKN2, CREB3L1, TSLIG3B, UBE2D2, MRPL36, EFCAB11, ZNF501, ATG13, RTTN, STRADA, ZNF821, ARID2, CYTH3, LYRM9, BAALC, TBC1D24, PRAMEF18, ORM1, C12orf56, RPUSD1, MYOZ1, SLC10A6, FRG2, GUCA1A, SLC6A1, NUP133, KDM1B, GPR50, NLRP2, TPM3, COPZ2, ZNF43, OR52E8, PNN, ITFG2, ZNF345, MED16, ZNF502, CBFA2T3, APOH, HSPA1L, ZNF746, TSPAN7, RSF1, SCN2A, RPS27A, OSGIN2, COMTD1, PRPSAP1, VCPKMT, SMARCA5, RTN4RL1, FANCM, DCPS, GALNT8, PGGHG, ZNF766, PIK3IP1, SETD7, MYO16, RBMX2, BBX, TARBP1, SIGLECL1, ZNF564, TMEFF2, NACAD, OR1L1, INPP4A, ELAC1, XAGE5, CLDN9, GABRB3, SLC8A3, TRAPPC11, EPHA4, LCA5L, TRIM33, CIMIP6, OR5J2, UGT2A1, PIK3R4, TGIF2LX, SMAD1, SERPINA10, ALOXE3, DNAAF10, BOLL, PHF12, SETD2, NPFFR2, ZNF426, DHX40, XRN1, ZNF439, DHFR, PCMTD2, ZNF283, TRABD, MED14, ZC3H14, GCC2, PSMB7, BAZ2B, TIGD1, TPCN2, CWC22, ATOX1, SEPTIN4, CTU2, IDNK, ZSCAN5A, ZNF236, DEFB121, CEP43, PRIMPOL, MINDY3, PPIE, DEFB113, ZFP14, GRIPAP1, OR4Q3, NPHP3, AFM, TUBGCP5, TRMO, DVL2, SYTL3, FAM120B, ANKFY1, PTOV1, ARMCX2, DEFB110, TENM1, BOD1L1, WDR70, UGT2A3, SAXO6, OR6C4, GCM1, TRIM32, TOM1L1, KIDINS220, IGIP, HACL1, LUC7L3, GTF2I, CD200R1L, C14orf39, ZFP2, DIS3L2, RERGL, NOP53, ANXA6, TAS2R43, ANKRA2, SI, CCDC25, GTF2E1, C14orf132, B3GNT7, KIAA0586, DISP1, MAGIX, PMS2, TPP2, DNAAF11, ZBTB7A, SIL1, HIP1, ZFAND5, TRAPPC5, MORN4, CNPY4, JAK2, BCLAF3, TXNDC16, AOPEP, PAGR1, NSD3, CENPH, SCAND1, MTG1, DENND6A, AMTN, PRKRIP1, FERRY3, ZNF227, TMEM212, OPRPN, UTS2, ZNF699, VPS41, ZNF292, CCDC144A, ROS1, SERPINB11, WDFY3, FABP12, ZKSCAN3, ZBTB11, PAQR8, ZBED8, CHRNB3, SERINC3, CALHM4, CCNL2, SERPINB5, ZNF552, PARD3B, PDCD7, SPRR2B, ACTR6, CYLC2, C10orf120, FAU, ZNF528, IER5L, YPEL5, ANKRD61, ZNF626, OR2A5, TRIP4, LRFN3, NUB1, MST1, CCDC171, PPIG, TRPV6, PRICKLE3, SH2D2A, LIPC, CERT1, ADCY2, STARD6, TEC, LRTOMT, EDN2, HELZ, ZNF169, USP40, NHLH2, OR10J1, TBCC, NAP1L5, OR4C16, DHRS12, ZNF589, RNF170, SECISBP2L, SLC47A2, TBKBP1, ZRANB2, QTRT1, MTHFSD, OR2L5, MED17, PLCG1, FPGT, PPP1R37, TMPRSS11B, POLR2A, IZUMO1, CDKN2AIP, SASH1, NFRKB, MNS1, TMEM54, SCRIB, DIP2A, TMEM107, PRAMEF17, THAP3, SOX7, GEN1, INHA, CRYL1, CFAP44, SEC22C, ZNF350, MLLT10, TBC1D32, KDM2B, VRK1, ZSCAN12, ZSCAN25, MRPS14, OR2M2, FGFR4, FBXO8, PBRM1, PPP1R16A, S100A2, COPRS, N4BP2, ATP13A5, TCEAL1, ZNF649, STIM1, OR2AT4, ARHGAP24, PLCE1, DPPA2, PRDM9, LRRC61, PRTG, DHRS3, SWT1, ZNF740, FANCE, TTC21B, PRRC2A, FZD6, EDARADD, TGOLN2, C1orf146, CHD2, VPS11, CCDC180, IFT43, FCRLA, CHST5, DENND11, CPO, ZMYM6, RPS28, SUPT20H, MYO15B, KIF13A, RNF111, SF3B1, LDB2, H6PD, RHOBTB1, KIAA1586, TM6SF2, ATP6V1H, GATAD1, ESCO1, DUXA, ZFP64, PRKCA, SLC9A8, ZNF765, ANP32E, LACC1, BRK1, MTA3, BAZ1B, TFCP2, KCTD18, FAM24A, HACE1, ZNF66, CLDN18, SEPSECS, ARL6, SLC9D1, IFIT5, OGT, WASHC2A, PCDHB10, UBTFL1, SNTN, ZNF462, SRBD1, SON, KIAA1328, GABRA2, SEC61A2, ZNF347, TMCC1, KRT20, SMC6, SCGB3A2, BPTF, BTN3A2

Column: Table_1.xlsx-Supplementary_S1-Unnamed_5
Genes (473): ADRA2A, ICA1, ANGPT1, PDE3B, MLXIPL, CSRP3, SAMTOR, LRP1, TPRG1, BOK, SCNN1B, SCARB1, FAM184A, SPARCL1, THRSP, EXOC4, ACVR1C, STON1-GTF2A1L, ANO3, CD302, MAN1A1, C1S, PPFIA4, SYT1, ENTPD4, YAF2, SPATA9, VCP, ARHGAP6, HK1, KANK4, ITGAV, MRAP, TNN, GNAL, EGFR, SLC14A2, SYNE3, ASB13, AP1S2, TYSND1, EBF1, PTGIS, MAPK10, CRTAP, SERPING1, KPNA4, MCOLN3, CHD7, XPR1, SOX5, SUDS3, ADIPOQ, GYG2, BHMT2, SLC19A3, DYRK2, REEP1, CLSTN2, LRP12, HDIP1, RAB21, MMP2, DGAT2, RASGRF2, CSAD, SEMA4F, MLLT11, TLE1, PC, STOX1, ZNF117, EIF5B, TBL1Y, CDH10, SYBU, CDO1, ADAMTS19, VKORC1L1, KCTD16, ARHGAP5, AOC2, CEBPA, PPP2CA, TTPA, UNC5C, PDZRN4, LRRIQ3, MGLL, SCD, OR2A4, ACSM5, PRKAR2B, MYL12A, NRAP, PAFAH1B1, PGCKA1, ATP11A, PTGER3, KIFC3, MAP3K20, PABPC5, AIFM2, ELMOD3, TSGA10, CA3, HSPB8, MSRB3, GPD1, TLCD5, PFKFB3, AGTR1, ASPA, SAMD4A, DDR2, PLAAT1, DYRK1A, MTARC1, IGFBP6, RNF157, TIMM17A, ATP9A, PTPRS, SAA2, IGDCC4, RAB3C, ADIRF, PTPRF, PLAAT5, CPA2, ZFHX4, B3GALNT2, TC2N, SNAP25, FAM177A1, RELN, LMO3, ARL6IP1, EPHX1, HCAR1, APMAP, HEPACAM, GK3, SYT15, DST, OSTN, TGFBR3, CYP26B1, ARHGEF12, NR2F1, FOXO1, LBH, PALM, RETSAT, SLC25A6, ARHGAP20, AMPD1, STAB2, ERV3-1, RASGRP3, NELL2, RARRES2, PCK1, SNTG2, ZNF521, CNR1, GFRA1, MAN2B2, MEGF6, ST6GALNAC6, CCL21, PCDH19, SERPINF1, CPXM1, TMEM135, DUSP8, TFF3, BNIP3L, ABCB11, AOX1, PECR, CYB5R1, LVRN, FFAR4, CDK15, ABCA1, PTCHD3, GHR, COL6A6, CTNND2, RET, IL17RE, GLYAT, MMP28, VIT, STAT5A, PRR5, FASN, RBP4, AKT3, MDFI, NMB, XIRP2, MMRN1, DEFB132, RNF212, GPC3, USP10, TK2, UBE3A, BANK1, OLFML3, HSPA12A, PPP1R1B, RSPO3, ADH1A, PFKFB1, UGT3A2, CYP27A1, WBP4, CFL2, SLC25A1, C2CD2, CNTNAP2, AVPR1A, IWS1, EHBP1, ACSF2, ATXN10, SNX33, DOCK3, NEK7, GRAMD2B, CBLN3, SLC22A3, SESTD1, LGALS12, DYNC2H1, CCNG2, KCND2, PNPLA3, AKR1C2, GRIN2B, PLPPR4, LRP1B, GPC4, TRHDE, CIDEC, SPATA6, MKX, AKR1C3, MYO18B, ADAM33, CACHD1, GRID2, TF, FAM117B, CYBRD1, WNT5A, KCND1, ECRG4, GABRB2, ME1, ARK2N, TSKU, IDUA, MYCBP2, ABHD14B, KRT222, FABP4, LAMB3, PYGL, NET1, KCTD1, CLIP3, ATXN7L1, FAM89A, STRN3, TRARG1, ANKEF1, SGK2, TMEM132C, FAM228A, CKMT1A, DIO3, FAT2, NKD1, CAVIN4, GPER1, SAA1, TARS3, UCP1, FAH, GULP1, DUSP4, C3, CES1, MAP2K6, TACR1, CNTN1, CUBN, UNC45A, TMEM37, GRAMD1B, S100B, CTNNAL1, PDP2, EYS, WASF3, ARNT, SCARA5, NWD2, RPS6KL1, TBX18, IDH1, SLIT3, SNCG, OR2A7, SLC26A7, PPARG, CALB2, PLEKHG6, NTRK2, SFMBT1, CDC42EP3, IGF1R, TRHR, WEE1, MYO5C, HCAR2, EPB42, COL4A4, CHI3L2, EYA2, TCF7L2, PCID2, CNKSR2, RNF115, EZR, FHL5, PDGFRL, ZBTB43, FBLN5, ACTA1, PLIN1, ADH4, APOL4, RHOU, CSNK2A3, GAS1, EFS, INSIG1, ARHGEF5, C8orf34, TMT1A, CYP4X1, GYS2, ASB5, ANG, LEP, SCHIP1, GPBAR1, GPA33, GLP2R, FAM13A, CLDN11, DNAH9, ACACA, SLC7A10, ITSN1, AKTIP, MEST, ABCC6, FRMD1, LIPE, CABLES1, KLB, LHCGR, ALDH1A1, EVC, FGFR2, PLEKHA1, PLD3, GDPD5, CFD, APOL6, CIDEA, CAMK1D, ADH1C, PPP2R1B, JHY, AMDHD2, C5, CPA1, COLEC12, AGPAT2, OLFM1, DHX32, SMAP1, ARHGEF28, GYG1, HACD2, NR1H3, MYPN, CDH20, PODN, FZD4, ART4, FAM168B, PCSK5, C1R, DBX2, GPT2, CTTNBP2, HCAR3, ESYT1, RGS22, ASPH, STRN, BMPER, TSPAN4, MGST1, FBXW11, NNAT, CADM3, MTCL3, NHS, AOC3, DHDDS, FBLN1, FBLN2, CAST, GPC1, DCN, SHMT1, SYTL4, SMPX, SLC29A4, C7, GPX4, C1RL, GSTO1, CNTFR, HHIP, ENPP3, CHRDL1, PSMD1, SFXN1, ABCC8, KTN1, TNFSF12, FEM1C, HSD17B11, AURKA, ASPNAT, GGCX, ACADL, CUL3, FGF10, STK32A, PON3, ADH1B, FBXW7, IP6K2, CSNK2A1, DTX1, STBD1, ELOVL3, OSR2, COCH, BMP3, MYOC, SLC24A3

Column: Table_1.xlsx-Supplementary_S1-Unnamed_6
Genes (1524): ZNF784, LETM1, GALNT12, ATG9A, SPHK2, HLA-F, VEZF1, CREBL2, SULF1, APOBEC3D, MPST, PPM1E, SH2D1A, CCNB1IP1, TAPT1, ZNF57, KLHL26, COL1A1, PODXL2, SGK3, IRX4, COA6, USP18, TNFSF13B, RBPMS2, CMA1, GJC1, APLF, FRMD4B, ADAMTSL1, DOHH, CLEC4F, HNMT, SERINC5, RASA2, MPP3, PYHIN1, CMC2, ZNF678, FUNDC2, CEP89, TMEM201, BLID, SLC2A10, ANXA3, CHD3, FBRSL1, ITPK1, HMGN2, CEPT1, ITGB6, E2F5, NUP210, IGF1, NAAA, PDGFD, TMEM255A, BST2, RAPGEF1, CCNJL, MRPS23, TUBB4B, OAS1, MRPL4, GSN, YIPF7, MAGED2, FRMD6, CYSLTR1, SCRG1, LSP1, LNX1, GPC6, OXER1, HEXA, MAML2, STARD5, MIS18BP1, RGL1, CCL8, PCDH1, ATP1B1, FSCN1, SIMC1, CFH, IL2RG, OPA3, CXCL12, ZSWIM3, ABCF3, KLHL3, UMODL1, CILP, ABRAXAS1, AMIGO2, APOBEC3G, AZGP1, N4BP2L1, MYH6, IDO1, FHIP1A, MAVS, KCNJ8, IGFBP5, ZNF624, WSB1, PNMT, FXR2, MKNK2, RGS4, HS6ST1, NBPF9, ZNF850, CCDC85A, POGLUT3, IGK, HLA-E, ITIH5, NAALADL2, SLFN13, KLRC4, TOB2, IGLL5, F10, LEPR, KPNA6, CLEC2D, NREP, CCDC102B, UBN1, DBNDD2, RAMP1, GPX3, NOL4, KCNK1, RAB23, YBX1, CYP4Z1, GTF3C5, DPYSL3, BICC1, FBLN7, MGP, MYO1D, TENT5B, ICOSLG, SYT7, CXCL11, GRK3, SAP30L, VGLL4, QPCT, CECR2, TUBA4A, GLYR1, RHNO1, TRPM3, SLC12A4, HYLS1, PARP8, MAST2, ASCL4, UNC5B, RNF10, THBS3, NKX2-5, FGFRL1, INO80E, ADCY9, HTR2B, GBP3, GEM, PMP2, KLHL41, HLA-DRB4, OSBPL10, GPAT2, BRI3BP, DCAF5, DYNC2LI1, HLA-DQA2, TPST1, MTCH1, SLC9A9, UBFD1, FCER1A, NT5DC2, C19orf12, GASK1B, CD1C, JAG2, TADA2B, RNF167, NRN1, CAPRIN1, TTLL7, GORASP1, KCNB1, BBS9, PRDM11, PHF2, MTMR11, ILRUN, HLA-DRA, ETNPPL, CHRNA5, SPECC1, FCMR, SLC52A3, DNAH1, LYRM1, NOX4, DPEP2, KIT, TMEM119, SAMD3, HELB, KCTD7, ST3GAL1, FLNC, OTUD7B, ALDH8A1, ARAP2, NPTX2, KCNS3, TENT2, CEP164, OOSP2, CNTRL, PRR23C, SCG2, VRTN, JAK1, TPRN, WNK1, AIM2, POSTN, JADE3, PDE7A, ZNF584, CD3D, CHSY3, BCL2L1, EDA2R, FNDC1, HAPLN1, EIF1, SNCAIP, NBPF14, IL1B, ZNF83, CCDC3, FCHSD1, CEP78, PARP14, COL16A1, MLF2, SYN2, SYN1, YY1AP1, ADCYAP1, ISM1, BOC, GNA11, DZIP1, CCDC170, SBSPON, TLE6, BTG4, ZGPAT, BTN3A3, ADGRA2, UTS2B, BCAR1, AKNA, PAQR7, FEM1A, ADAR, FLT1, FRS2, PLXDC2, COBL, CASKIN2, TBC1D2B, STIMATE, ZNF730, MTOR, GSK3A, TINAGL1, APBB2, DCP2, SLC25A18, NFATC2IP, SETD6, CHRAC1, SRF, DDX19B, C1orf54, FAM107B, PSMB8, PPP2R5A, ADAM9, HECA, REL, THSD7A, NOTCH2, KCNT2, FASTKD4, LGI3, SH3YL1, DYSF, FAIM, SGPP2, NUDT4B, OLFML1, LSM14B, TMEM14A, FAM20B, TCP1, ANXA2R, BMP4, TRIL, ZNF480, KCNMA1, HPGDS, SACK1B, CXCL9, SLC16A12, JPH1, NSMCE1, LMOD1, PLK4, RAD1, RTL8A, VCL, MAF, BBS7, ZNF622, MYH11, SNF8, AASS, TMEM127, CPAMD8, CTLA4, RASGRP1, SPATA2, BAP1, PUF60, PAPLN, HLA-DPB1, EEF1A2, CDIP1, SLC24A1, IGFBP7, TP53INP2, RPS6KA2, TSPAN15, SLC46A1, SNRNP48, CASTOR2, HOOK1, IFIH1, JMJD6, RAF1, ERP27, SAMD9L, GLT8D2, POPDC1, DPPA5, SHE, NLRP1, FLAD1, TRPS1, SLCO3A1, FANCL, FOXJ2, NEURL4, CPE, MOB3C, IRAG1, RBMS3, TNFSF10, PRRC1, SLC16A2, TMEM108, DSEL, KIAA1671, MCOLN2, NRG1, SKP2, NLGN3, SLC9B1, KCNN3, ABCG2, SELP, GSDMB, RTL5, TM2D3, TNFSF8, MFAP4, SLIT2, PLXNB1, PPP5C, PLCG2, TRIM6-TRIM34, ANKRD2, CACNA1H, MAST3, CCDC80, PI16, SLC18A2, RHBDL3, GPS2, TCFL5, YJU2B, STOX2, SYNE2, IL34, LCA5, SERTAD4, KIAA1755, SLC2A8, GLB1L, PHF14, CMPK2, STAT4, IL12B, CCL3L1, CD3G, PRTFDC1, ARHGAP28, CD1E, SPRR2E, MED24, ZRANB3, AHNAK, TRIM25, SLC7A6, GARIN2, TM7SF3, HVCN1, DHX30, MRAP2, OLR1, CCDC14, PLAT, MX2, MX1, KCTD13, BTN2A2, EGLN1, BCL7B, GBP2, IFI44, IFI6, LUM, NBPF10, IL2RB, OR51G1, MTRF1L, TMX4, RASA3, PRKD1, SLC4A8, LOX, YEATS2, POPDC2, ITGA8, PTGFR, KDR, RERE, ZNF618, SLC29A2, TNFAIP2, CNTLN, MYLIP, DNASE1L3, ACTR1A, HLA-G, MARVELD2, HAAO, UBAP2, SVEP1, POPDC3, UNC13B, PIEZO2, HLA-DMB, IL16, HMGN1, PARVB, FAM78B, LSM12, CEP126, RNASET2, SNN, TMEM218, ZDHHC23, PHLDA1, CD200, FBXO17, TUBAL3, MCM6, PRRT2, SHISA3, IL33, ADRB1, FBXO34, TOR1AIP1, LCN6, SPATA18, DAP, SLC38A6, NCF1, ROBO1, CRIP1, POLH, EPSTI1, SLC1A1, COLGALT2, THBS4, SYNE1, APOBEC3H, CRISPLD1, TRAT1, HMGN5, DRC9, SLC41A3, DYNC1I1, PLCB1, DCHS1, APCDD1L, VCAM1, TMEM231, EEF1AKMT3, PCOLCE, TPO, BLTP3A, CIITA, GALNT10, PLEKHH1, TEAD2, MRC2, NCOA3, ANO2, FYN, TBX3, TEX9, EXT1, APBB1, THEMIS, TNS3, SH3BGRL, GAB2, AK5, PSME4, TNFAIP3, DPT, OCRL, CLMN, PGAP6, LIMA1, SEMA6A, ZBTB16, CLPTM1, EPHB3, SMOC2, TTC39B, MXRA5, PPP2R2B, PSMD8, DUOX1, TSPAN6, RANBP3L, CAPN6, CD40LG, CCL3, GCAT, NEK11, RXRA, URM1, SPATA6L, FXYD3, EFEMP1, TMPRSS2, TNFRSF10C, TSHZ2, KIF3C, HLA-A, CEACAM19, STAT1, MFAP2, PKD2, SAMD9, KYAT1, NTM, MAPKAPK2, ANGPTL7, PARP9, USP2, PCDH18, NPPA, HMOX2, CASZ1, KDM5B, IL12RB2, SGIP1, MOSPD2, BLM, TET2, MCPH1, DNM2, OAS3, VPS13D, SIPA1L1, RARG, CD96, TRAF5, ZNF682, CLU, GABPB2, SCARA3, RAD51B, OSBPL11, TMEM147, ELAPOR2, PLEKHH2, AQP3, AKT1S1, GPM6A, NR3C1, MAGEB1, ANKRD44, HGF, NT5E, KDELR3, ASIC1, EDA, CAPN3, C9orf57, CDC26, SGSH, DENND4B, RERG, TSPAN8, C1QTNF7, FRZB, TOR4A, MDK, MSTN, TAF6, GPX8, C1QTNF3, P2RY2, GDAP1, RNF41, TTC3, KPNA5, IFT25, PLCXD3, MID2, PSMB9, FLT4, FLT3LG, LRRC70, RNF31, MAF1, XAF1, RHOH, SYT17, STRBP, HLA-DPA1, P2RX7, ECM2, HLA-DRB3, SOX2, COL1A2, NRK, ECPAS, DACT1, CFHR1, SERPINE2, CC2D2A, ADGRD1, IRF9, LRRC17, MAP7D3, ALDH1A2, LAMP5, COMP, DUS1L, TCEAL7, FIBIN, PPP1CC, MADD, IFT52, DESI1, ITPR2, PTPRG, OSBPL7, IRF1, BHLHE41, METAP1, CPEB1, CBLB, EVI5L, TUBA1A, TUBA3D, PHF19, HBB, TBC1D12, RETREG3, ASAP2, TESPA1, RYR3, SEMA3C, C4orf33, DKK2, BROX, FCRLB, CMTM8, DLG3, EXTL3, FCGRT, GPR141, SLC17A4, HTR2A, MAPKAP1, BAG1, SLC26A11, MN1, KCNJ12, ARHGAP35, RAB3IP, HECTD1, GPR174, SDCCAG8, ICAM4, MAPK4, TMTC1, MYOF, DGKI, SEMA3D, FAM111A, PLBD1, EVL, ZNF391, CUTC, GAL3ST4, DDX60, ISLR, SLC66A3, ICMT, F2RL2, MCF2L, LIF, PVR, SEMA3A, DRG1, SCGN, MRPS2, MPV17L2, TMSB15B, KCNJ11, TFEB, IKZF3, NGF, CD74, RPGRIP1L, ZNF366, PHYHD1, ADGRF5, CA5B, SPA17, RTL8B, IL1RN, EPB41L1, CCL4L1, ST7, EPN1, ST6GAL2, THY1, BLNK, FAP, BTN3A1, STAMBPL1, EML4, CACFD1, MYBL1, C9orf153, SNX30, IFFO1, TOP6BL, SCAI, UBE3C, KCMF1, CFI, FGL2, HTRA1, GIPC3, CX3CR1, BNC2, FAM107A, PDIA6, OAT, STAT2, ARHGAP25, FCN1, CTNNA1, DDB2, CHST7, PPP1R3F, SYCP3, RASL10B, TWIST1, GMDS, UBE2T, RBM38, LOXL1, ENO2, CFAP54, CD2, DNAJC16, RORA, FST, ECHDC3, STK38L, PRICKLE2, JPH2, PLAC8, IL7R, LCN10, ENPP1, APOBEC3F, WDR91, CCDC7, OGFRL1, CEP170, ID1, LAGE3, ADPRH, TANC2, ACKR3, SHISA9, LDOC1, TPGS2, DENND10, SCLY, SLC25A2, INMT, CHRNE, TAGAP, DTX4, ENTPD1, SLC38A1, IQCJ, IRF4, ITGA7, APBA3, SDC2, TLR3, C12orf75, SPEG, CPXM2, PRKAR2A, MOXD1, PDE5A, CD8A, APLNR, ANKRD42, PNMA2, COL6A2, PENK, IFNLR1, PPFIA1, PRDM1, GALNT15, CD226, TPPP3, CDC50B, SEC14L1, GLI2, GFRA2, BACH2, ATOH8, CXCL10, CERS6, SGO2, ASPN, RSAD2, TRIM22, SYPL2, GZMB, KLRB1, MYRIP, TMPRSS4, CDH23, CXCL14, FBLIM1, NPY1R, SLAMF7, MME, VWA5A, IFIT3, CASK, AFF3, VPS4A, GBA2, SMAD6, CASQ1, HSF2, BGN, HHIPL1, B2M, TBC1D8B, TPM1, ELAVL3, MATN2, LRRCC1, FUT8, C6orf47, ERAP2, VEGFC, HRH4, LRCH2, FAM156A, FFAR3, MDFIC, MATCAP2, GALNT5, CAPN5, HLA-DMA, SCAF11, TAFA2, DOCK7, CASS4, UBALD1, STON2, PPTC7, CPSF4L, CRABP2, PRMT2, OR9A4, FAT3, SLAMF6, KEAP1, SLC22A2, C1orf105, ZNRF3, ARHGAP31, PRDX6, PLD2, ATG4D, KIAA1549, CYTIP, LRRK2, NLRP3, SP140L, MYO1E, MAML3, CHPT1, HERC2, SCUBE2, PWWP2B, NPLOC4, RAI2, CERCAM, TVP23A, HSD17B14, INTS6L, FSTL5, PMS1, CHRNA9, SCN10A, USP54, IPCEF1, KLF8, ANO10, IFT20, AMOT, SOX10, ZC3H12B, ZNF423, DDX60L, PPP1R12A, CDH11, GYPE, NFKBID, KLC2, OASL, LAMA3, MARK3, PCBP4, SLC6A8, PFKL, MSH5, KSR1, NDFIP2, ABCB6, MFAP5, SIPA1L2, ZNF365, LPXN, HEPHL1, BFSP1, NCKAP1, SEPHS2, MON2, HLA-DQB2, ADH6, CAMTA2, CCL28, TBC1D1, ITGBL1, GDF10, HPS3, PATL2, ADORA2B, IGSF10, TNXB, LTBP1, DSC2, FCN3, TIMM50, SIGLEC11, SKAP1, IRAG2, PCNT, STARD7, F2R, COL14A1, SPRED1, NECTIN1, ARAF, TSPAN17, GLI3, BCHE, CLPP, SLITRK4, DHX58, TECPR2, RAB4A, GBP1, MT-ND6, COL12A1, LPAR4, FABP7, PLXDC1, ZC3HAV1L, KCNA3, EPB41L2, CETN2, SSC5D, MYH10, GNLY, FOXP4, XG, SCN5A, ARHGEF3, ENC1, RHOF, CYP4B1, CCL4, UBA7, ZNF135, KLF15, ARRB1, ARL2BP, GSTM5, SLC1A7, EEIG2, CREB5, EMC6, TMEM177, SMIM14, CASP1, COLQ, CREB3L2, MARCKS, XK, AGPAT3, DOK4, PDGFC, HMCN1, CEMIP, IFI44L, TXK, FZD2, NDUFS5, GBP4, LGALS8, SGCE, PCDHB16, NBPF1, RAB2B, SNTB1, TRIP10, CDK16, CFHR3, CCDC88A, TRAF3IP3, ICOS, NKX3-1, OGN, CNST, NBPF15, CADPS2, MRAS, PIK3R3, ANKRD36B, RABGGTA, NCAM1, TTLL3, TRERF1, PTPRA, MOCS1, LRRN4CL, CLEC1A, CD38, REP15, CATSPERE, PLEKHM2, DEPP1, SERF1A, MMP16, MTCL2, HLA-DOA, ZEB2, WDR11, PLCD4, DGCR2, MEF2D, DOCK4, PPIL4, SPARC, PLA2R1, SPAG11B, PPP3R1, NRIP3, FMO1, MYLK, CFAP77, GZMK, MANBA, CTHRC1, DNAH3, DDAH2, LAMA5, SOD3, CEP290, ESRRA, SCLT1, ZMIZ2, ACOXL, CCNQ, CXCR4, EPAS1, COL15A1, CD27, FUT4, ZBTB18, CDK5RAP3, ATL1, PRSS35, GRB14, BCL2L13, TMEM98, EOMES, IGHMBP2, LRRC34, CLEC4A, DIPK2A, FLRT2, ZNF764, TRIM37, FADS2, TAF8, ABCD4, NTRK3, CD22, TARP, FBN1, AFAP1L2, NKG7, ADIPOR1, MTERF3, SUN2, ADGRE3, PIWIL4, CPT1C, SLC16A4, HDGF, TUBG1, NAGK, CERK, CX3CL1, TIMM44, TMEM260, ALS2CL, AEBP1, CNKSR1, INSYN1, LFNG, NLRC5, C2orf15, MAS1L, TNFSF18, HLA-B, GBF1, MID1, CCR4, LARGE1, CCSAP, KRABD4, SCAP, ARL6IP6, FIG4, LLGL1, PPP1R12C, CTSG, KCNIP1, VIM, C1QTNF2, CNTN4, CACNB4, EFCAB13, PRR5L, MEOX1, CTSW, JUN, TMEM254, SRD5A1, PLXNB2, HLA-DQA1, ATP1B4, LRRFIP2, PPP1R11, MTMR14, JAML, SLC20A2, MTMR10, ITGAL, SHFL, CD3E, TEAD1, TRPM7, FKBP7, FEN1, CD69, GBP5, ITGB7, KLHL4, HTR4, LEF1, CPQ, MARK2, GLYATL2, FOXP2, P2RY13, SPTSSB, NMNAT2, TGFB3, HIF3A, DNM1, CCDC191, PPP2R5B, CP, H1-0, OMD, GPR171, PALLD, LTBP2, P2RY10, PARP12, ANTXR1, SYTL2, EMCN, MRPL27, DVL1, INKA2, TAF3, PNMA1, EPHA3, PLSCR4, HSF1, SLN, SOCS6, PPP3CC, FREM1, KCNC3, ZNF865, CES2, ADAMTS10, STRAP, IL17RB, TRIP6, SPTB, CTCFL, ACR, CCL5, RUNX2, H3-3A, COX7A1, PSKH1, C6orf62, ZFP90, LPAR3, GATA2, CRYAB, AKAP8L, FERMT1, TTC38, NR1H2, ANXA4, KAT6B, KLRK1, CAMK4, COL5A2, RECK, LHFPL6, ATP2A3, SFRP4, CABLES2, GNG2, SETBP1, RGS13, LTBP3, MGARP, APOB, PRKCQ, WDR17, BST1, COL5A1, PIM3, NHSL2, ANGPTL5, COL8A1, CCDC184, MRPS12, TCF4, UCHL1, TMEM91, PDCD1LG2, ANP32B, DYRK3, LRP4, HERPUD2, ACCS, HFE, DMPK, ARRDC3, PARD6G, KCNE4, PIAS4, COL24A1, RBBP9, HACD3, ING1, AHCY, TLR7, LYRM4, TCTN1, AIMP2, PRKCZ, SIDT2, INTS11, RASL11B, PRUNE2, C19orf47, SEL1L3, PAN3, CTSK, GNA14, SCN9A, SORL1, TMOD2, ACAP2, SLC5A4, TNMD, BEND7, MREG, PREX2, RTRAF, TCTN2, CCL13, RNASEL, ANKRD29, RIGI, NMRK2, SLFN12L, ITGB4, PCED1B, LAMA4, TIMM29, NRP2, GALNT17, GNMT, CLDN12, RHOD, RNF17, TGFBR1, FASTKD5, CCDC15, NFIC, CCDC68, NBPF11, NBN, STX7, ITK, FIZ1, TRANK1, SLFN5, LPCAT3, JCHAIN, KCNK17, RUFY3, PCNX2, PLAGL1, PRF1, EIF2AK2, BDKRB1, ARHGEF10L, COL3A1, SLC23A2, TSPYL5, EMP2, TRAPPC3, SELENOK, AGPAT4, WDR13, COPS3, ALAS2, IL17RD, NR2F6, DOCK9, LTBP4, C3orf70, SYT11, PARS2, HTRA4, HSPB7, GALNT7, FBXL18, AGRN, GXYLT2, MS4A2, RHOBTB2, PCOLCE2, SOX18, CSDC2, FAM114A1, COLEC11, KLRF1, ZNF219, LYST, ERMAP, CYP7B1, SFRP2, SESN3, CHST6, IFIT2, CRHBP, DPF1, TBC1D9, TRMU, TSPAN11, ZNF174, TIMP2, ERAL1, CD48, AMD1, UBE2L6, RESF1, LARP1, FMOD, FMNL3, CRYGD, OAS2, MRPL55, CD83, FGF22, RGP1, PTPN13, TLE4, ABI3BP, TUBA3E, PUSL1, CBX4, CPLX4, RNF213, LURAP1L, PPP1R15A, ENPP2, PTN, ADAM30, CASP12, PACSIN2, NKX2-6, TRAF1, BMP6, TAF1, ARHGAP15, MAP3K12, KCND3, CD247, SLC10A7, RBM17, DRC11, MAP3K6, PELI2, PRKRA, PORCN, APH1B, GOLM2, RBM43, HLA-C, CD163L1, LGI1, GZMA, MXRA8, GAS2L1, PLS3, NALF2, PARP15, CCN2
